Paper: PMC12048643 (part 4 of 15)
Gene lists read by software from the paper's tables and supplementary files (Rummagene). Names were converted to human gene symbols, whatever the organism studied; row order is not kept.

Column: 44318_2025_409_MOESM3_ESM.xlsx-regulonTargets-E2F7
Genes (299): ACY3 ADAMTS16 ADM2 ADRA2A ANKRD29 AP3B2 ARHGEF26 ASF1B ATAD2 ATAD5 AUNIP B3GNT5 B3GNT9 BARD1 BCL7A BLM BMAL2 BRCA1 BRCA2 BRI3BP BRIP1 BRSK2 BTG3 C19orf47 C1orf216 CASP2 CASP8AP2 CCDC15 CCNE1 CCNE2 CCP110 CD37 CDC25A CDC45 CDC6 CDC7 CDCA4 CDCA5 CDT1 CDX1 CENPH CENPK CENPM CENPN CENPP CENPQ CENPU CEP128 CEP152 CEP295 CEP55 CEP72 CEP78 CEP97 CHAF1A CHAF1B CHEK1 CHRDL1 CHRNA5 CHST11 CHST2 CHST6 CLSPN CNTLN CPAP CTPS1 CUL9 DCK DCLRE1A DDB2 DDIAS DEK DEPDC1B DGCR8 DHFR DIAPH3 DNA2 DNAJC9 DNMT1 DONSON DRAXIN DSCC1 DSN1 DTL DUT DYNC2I2 DZIP1L E2F1 E2F2 E2F7 E2F8 EPHX3 ERCC6L EXO1 EZH2 FADS6 FAM111A FAM111B FANCI FANCL FBLN7 FBXO5 FEN1 FGFBP1 FIGNL1 FIRRM FOXM1 FSTL4 GDF7 GEN1 GINS1 GINS2 GINS3 GINS4 GJC1 GMNN GPR149 GPR63 GPR65 GRM4 H1-2 H1-3 H1-4 H1-5 H2AC15 H2AC8 H2AX H2BC9 H3C6 H3C8 H4C11 H4C3 HAUS2 HELLS HEPACAM HHLA1 HOXA1 HOXA11 HSD11B2 ING2 IQCC ITPRIPL1 JADE2 KANK2 KIF11 KNTC1 LIG1 LIMK2 LMNB1 LRRC45 LRRC9 MAD2L1 MARCHF3 MASTL MCM10 MCM2 MCM3 MCM4 MCM5 MCM6 MCM7 MCM8 MELK MGME1 MISP MMS22L MND1 MNS1 MPHOSPH9 MPP2 MRGPRF MTHFD1 MTMR8 MYBL1 MYBL2 MYO19 NAGLU NCAPD3 NCAPG NCAPG2 NCAPH2 NEIL3 NEMP1 NETO2 NLGN4X NR5A2 NRG4 NUP107 OR12D2 ORC1 ORC6 PAQR9 PARD6G PARPBP PCNA PDGFD PDZD2 PHLDA3 PKMYT1 PKP1 PLAUR PLK4 POLA1 POLA2 POLD1 POLD3 POLE POLE2 POLH POLQ POLR3K PPFIA3 PPM1H PRIM1 PRIM2 PRPS2 PRTFDC1 PSEN2 PSMC3IP PTGER4 PTH PTPN3 PXMP2 RAD51 RAD54B RAD54L RASGRF1 RBBP8 RBM15 RDM1 RECQL4 RFC3 RFC4 RFC5 RFWD3 RGS2 RHNO1 RMI1 RMI2 RNASEH2A RNF121 RPA1 RRM1 RRM2 SENP1 SHCBP1 SKA1 SLBP SLC24A4 SLF1 SLF2 SMC1A SMC2 SMC4 SMCHD1 SPATA31H1 STAC2 STIL SUV39H2 SYNE2 SYT5 TCF19 TICAM2 TIMELESS TK1 TMEM154 TNFRSF13C TOPBP1 TOX2 TRIM39 TSPAN10 TTF2 TUNAR TYMS UBE2T UBR7 UHRF1 UNG UPF3B USP1 USP37 VGLL3 VRK1 VWA3A WDHD1 WDR62 WDR76 WNT5B XRCC2 YEATS4 ZFP2 ZGRF1 ZNF181 ZNF215 ZNF331 ZNF483 ZNF695 ZNF730 ZWINT

Column: 44318_2025_409_MOESM3_ESM.xlsx-regulonTargets-E2F8
Genes (106): ABCA4 ANGPTL6 ANKRD9 ASF1B ATAD2 ATAD5 BARD1 CA9 CASP8AP2 CCDC15 CCKAR CCNE2 CDC45 CDC6 CDCA5 CDT1 CENPM CENPU CLDN11 CLSPN COL9A1 CPAP DHFR DNA2 DONSON DPYSL5 DSN1 DTL DUSP8 E2F1 E2F7 E2F8 EFCAB10 EXO1 EZH2 FAM111B FANCA FBXO5 FGF18 FHL1 FKBP5 GINS2 GINS3 GPR183 GPR20 GRID1 H1-2 H1-3 H1-4 H1-5 H2BC9 H4C3 HJURP KCNB2 LHX9 LMNTD2 MASTL MCM10 MCM3 MCM4 MCM5 MELK MGME1 MMS22L MND1 MUC1 MYBL2 NCF2 NPY5R OPCML OSR2 PCNA PKMYT1 PLCXD2 POLA2 POLD3 PRCD RAB36 RAB42 RAD51 RBBP8 RFC4 RFC5 RMI1 RMI2 RPA2 RRM2 SASS6 SDR9C7 SLC4A4 SRPK3 SRPX2 SYTL3 TCF19 TK1 TMEM179 TMPRSS2 TTLL7 TYMS UBE2T UBR7 UHRF1 UNG WDR76 WEE1 ZGRF1

Column: 44318_2025_409_MOESM3_ESM.xlsx-regulonTargets-EBF1
Genes (13): ALS2CL BIK CD109 EBF1 ENG FAT4 FOSL2 LYPD2 NAV3 NCKAP5 NPPC SH3TC1 TMEM100

Column: 44318_2025_409_MOESM3_ESM.xlsx-regulonTargets-EGR1
Genes (511): ABAT ABCG1 ABR ACOT11 ACSL6 ACTC1 ACTN2 ACTN3 ADA ADAM11 ADAM33 ADAMTS10 ADAMTS2 ADCY5 ADCY6 ADGRB2 ADGRD1 ADSS1 AGPAT2 AHDC1 AHNAK2 AK1 AKAP6 ALDH2 ALPK2 ALPL ALS2CL AMOTL1 ANK2 ANKH ANKRD13B ANO1 ANO4 ANO9 ANXA4 APBB1IP APOBEC2 APOC3 APOL2 AQP3 AQP7 ARHGAP23 ARHGEF17 ARL6IP5 ART3 ASB16 ASIC1 ASIC4 ATF3 ATP1A2 ATP2B2 B3GAT1 B3GAT2 BAMBI BCAM BIK BIN1 BIRC7 BLCAP BMP7 BPIFB2 BRINP1 BTG2 C10orf71 C11orf21 C11orf96 C1QTNF3 C1QTNF7 C1QTNF8 C2orf72 CA14 CABP7 CACNA1C CACNA1G CACNA1I CACNA2D2 CAMK2G CAND2 CBX4 CCR6 CD4 CD7 CD86 CDH11 CDH22 CDH23 CDH24 CDHR2 CELSR2 CEMIP CGNL1 CHRNA4 CHST9 CIB1 CITED2 CITED4 CKM CMBL CNTN1 COL13A1 COL16A1 COL4A4 COL7A1 COLQ CORO6 CPAMD8 CPLX2 CPM CPNE5 CRACR2B CREB3L1 CSF1 CSF3R CSPG4 CSRP1 CTDSPL CXCL12 CYFIP2 CYP26B1 CYP2W1 DAAM2 DES DGAT1 DISP3 DKK3 DLG2 DLGAP3 DNAH7 DNAJC4 DOK7 DRD2 DRD3 DSCAML1 DTX1 DUSP1 DUSP2 ECE1 EDN1 EEF1A2 EGFL6 EGR1 EGR2 EGR3 EHD1 EHD2 EMILIN2 ERBB2 FABP3 FAM171A1 FAM78A FAXDC2 FBXO2 FBXO32 FGD3 FGF3 FHL2 FIZ1 FLNC FOLR1 FOS FOSB FSTL1 FTCD FUT3 FUT5 FXYD1 GABBR1 GABBR2 GADD45B GALNT12 GBP6 GCK GEM GFOD1 GFRA2 GJA3 GLI4 GPC1 GPR65 GPSM1 GPX3 GRIA1 GRID1 GRIK3 GRIN2B GRK5 GSN GXYLT2 H2BC21 HCN4 HES5 HHATL HOXC10 HPCA HSD17B2 HSPB1 HSPB7 HTR4 HTRA1 HTRA3 IER2 IGDCC3 IKBKE IKZF1 IL11RA IL17B IL17RC IL2RB INHBA IQGAP2 IQSEC2 IRF1 IRF2BPL IRX4 ISLR ITGB2 ITM2C JPH4 JUN JUNB KAT2B KCNA5 KCNE3 KCNH7 KCNIP2 KCNK3 KCNQ1 KCP KIF26B KIRREL3 KLF10 KLF6 KLHDC8A KLHDC8B KNDC1 KRT16 KRT17 KRT19 KRT9 KY LAMB3 LCP2 LDB3 LEF1 LGALS9 LINGO1 LMF1 LMNA LOXL1 LPIN3 LRRC32 LRRC4C LRRFIP1 LSP1 LTC4S LYN LYZ MAEL MAFA MAFB MAFF MAL MALRD1 MAN1C1 MAN2A2 MAP1B MAPK4 MAPK8IP3 MARCHF2 MATN2 MB MBD5 MEOX1 MGST3 MIB2 MICALL2 MID1 MIMS2 MITF MLF1 MMP17 MMP2 MPPED2 MRGPRF MROH1 MROH7 MS4A15 MTSS1 MTUS2 MXD4 MXRA8 MYADM MYBPC3 MYBPH MYH9 MYL3 MYL4 MYL5 MYO18A MYO18B MYOM1 MYOZ2 MYZAP NACC2 NCKAP5L NDRG1 NDRG2 NFE2 NFIC NFKBIZ NGEF NINJ1 NKAIN4 NKX2-5 NMUR1 NPFFR1 NPPA NPTX1 NPTXR NR4A1 NR4A3 NRG2 NRIP3 NT5C1A NTM NTRK2 NUAK2 OLIG1 OPRL1 OSBP2 OSBPL2 OSBPL7 P2RY6 PACSIN1 PADI2 PALM PBXIP1 PCDH17 PDE4A PDE6B PDE8B PDGFRB PDK2 PDLIM4 PFKP PGAP3 PGM5 PHACTR3 PHLDA3 PIEZO1 PIEZO2 PIK3R3 PINK1 PIP5K1C PLD4 PLEC PLEKHB1 PLEKHH3 PLXDC2 PNMT POPDC2 PPFIA2 PPFIA4 PPFIBP1 PPP1R13B PPP1R1B PPP2R2C PRNP PRTG PSD3 PTGDR2 PTGDS PTH1R PTHLH PTK7 PYGM PYROXD2 RABGAP1L RAPGEFL1 RASL10B RASSF5 RBM38 REEP6 REN RGS10 RHOB RHOXF1 ROBO3 RRAD RSPO4 RTBDN RTN4RL1 RXRG RYR1 S100A11 S100A4 SAMD4A SCART1 SCN5A SDC3 SDC4 SDR9C7 SEMA3B SEMA4B SEMA7A SERPINA3 SERPINE1 SETBP1 SFMBT2 SFRP5 SGCA SH3GLB2 SH3RF3 SIM1 SLC22A23 SLC2A4 SLC35F6 SLC38A3 SLC41A1 SLC67A1 SLC8A3 SLIT3 SMARCA2 SMIM10L2B SMOX SMPD3 SNAI2 SNTA1 SNX32 SOCS3 SORBS2 SORCS1 SORCS2 SORCS3 SP9 SPEG SPHK1 SPRY2 SRL SSC5D STAC2 STARD13 STEAP1B STMN2 STON2 STUM SVIL SYNE3 SYNGR1 SYT2 TANC1 TBX2 TCAP TCEA3 TEAD3 TENM4 TEX35 TFEB TLCD2 TMEM127 TMEM132C TMEM176B TMEM190 TMEM200B TMPRSS5 TNC TNFRSF13C TNFRSF1B TNIK TNK2 TNNT1 TNNT2 TNNT3 TNS1 TOB1 TP53INP1 TRIM63 TRIOBP TSC22D4 TSPAN32 TSPAN9 TSPEAR TTC39A TTYH2 UBALD1 ULBP3 UNC5C USH1C VAMP2 VASN VIPR2 VMAC VSTM2B VSTM2L VWA5A WDR86 WHRN WLS WNK2 WNT11 WNT2 XIRP1 YPEL3 ZBTB42 ZFP36 ZFP36L1 ZNF385A ZNF423 ZNF436 ZNF648 ZNF853

Column: 44318_2025_409_MOESM3_ESM.xlsx-regulonTargets-EGR2
Genes (35): APCDD1 ASB12 B3GAT2 BARX2 CCDC184 CNTN3 CYP3A5 EGR1 EGR2 FGF5 GRIN2A HGF JUNB KCNA1 KREMEN2 KY MAML2 MAOA MARCHF10 NFIB PIANP PTGER2 RAG1 SCN4B SHANK1 SLC45A2 SLFN12 SMIM5 SORCS3 STX11 SYT2 TET3 TRH TRIM3 VSTM2B

Column: 44318_2025_409_MOESM3_ESM.xlsx-regulonTargets-EGR3
Genes (49): ACSL6 APLN BHLHE41 BTG2 C14orf180 CCDC184 CCSER1 CLIC5 CPNE5 DUOX2 DUSP2 EFCAB13 EGR1 EGR3 EGR4 EVX2 FAIM2 FHL2 FOS GRIN2B IER2 JUNB LAMA2 MAP2 MLIP NPPA NR4A1 NR4A3 NUAK2 OPTC PACRG PAX9 PHACTR1 PLXNA3 POU6F2 PRLR PROX1 RTBDN SCN8A SERPINE1 SLC2A4 SNX32 SOX10 SRPK3 TCF15 TEX35 VSTM2B ZFP36 ZNF438

Column: 44318_2025_409_MOESM3_ESM.xlsx-regulonTargets-ELF2
Genes (9): CBFA2T3 EQTN GFI1B HPCAL1 KCNJ4 LRRC9 RASGEF1C SULF1 TPRG1

Column: 44318_2025_409_MOESM3_ESM.xlsx-regulonTargets-ELF4
Genes (483): ABI3 ACKR3 ADAMTS15 ADAMTS18 ADAMTS5 ADARB2 ADCYAP1 ADGRE5 ADGRG1 ADORA2B ADRB3 AEBP1 AFAP1L1 AHNAK ALDH3B1 AMOT AMPD2 ANGPTL2 ANKRD13B ANXA1 APLN AQP1 AQP3 ARAP2 ARAP3 ARHGAP10 ARHGAP22 ARHGAP23 ARHGAP24 ARHGAP6 ARHGDIB ARHGEF3 ARHGEF6 ARID5B ARNT2 ARRB1 ARRDC4 ARSI ATP1A3 ATP2B4 AXL BAIAP2 BCL2L1 BCL6B BDKRB2 BMP1 BMP6 BNC1 BORCS7 BST2 BTN3A2 C1QL2 C1QL4 C1QTNF6 C1S C1orf53 C2CD2L CA11 CACNA1H CACNG4 CAPN2 CARNS1 CAST CAV2 CCND3 CD109 CD248 CD300A CD40 CD47 CD68 CD83 CD9 CDC42EP2 CDH12 CDH3 CDH5 CDYL2 CEMIP CFP CFTR CHGB CHRM1 CHST15 CLDN15 CLEC11A CLIP2 CLIP4 CLMP COBLL1 COL19A1 COL1A1 COL1A2 COL21A1 COL3A1 COPZ2 CPNE2 CPNE7 CREB3L1 CREB5 CRHR2 CRIM1 CRISPLD2 CSDC2 CSF1 CSF3R CSRNP1 CXCL14 CXCL6 CYBA DAAM2 DAB2 DAZAP2 DCN DCSTAMP DEF6 DENND1B DENND3 DES DGKH DISC1 DMD DMRT2 DNAI3 DNAJC22 DOCK11 DOK5 DPEP1 DPP4 DPYD DRC12 DRP2 DSP DTX4 DUSP1 DYRK4 DZIP1 ECSCR EFCC1 EFHD1 EFNA1 EGFL6 ELF4 ELMO1 ELOVL1 ENG ENPP2 EPAS1 EPB42 EPHA3 EPS8L1 EPSTI1 ERBB4 ERG ERRFI1 ESAM EXOC3L1 EXOC3L2 EZR FAM107B FAM110B FAM110C FAM131B FAM20A FAM81A FCHSD1 FCN3 FGGY FILIP1L FLT4 FMNL1 FMO1 FMOD FOSL2 FOXO4 FOXO6 FREM2 FRMD4B FRY FRZB FUCA1 FXYD7 GABRA1 GALNT6 GATA1 GCA GCNT1 GCNT4 GDPD5 GEM GGT5 GJA5 GLIS3 GNG11 GNG12 GPR158 GRIA4 GRIP1 GRM8 GSDMA HAS1 HBEGF HECA HOOK1 HOXC8 HOXC9 HSPG2 IGFBP5 IL13RA2 IL16 IL1R1 IL24 IQSEC3 IRF9 ISLR2 ITGA11 ITGA3 ITGA6 JAG2 JAK1 JAK2 JAM2 JPH4 KCND2 KCNK6 KCNN1 KCNN2 KCNQ1 KDELR3 KDR KLF10 KLHDC8A KLHL29 KLK6 KRT24 LAMA5 LAMC1 LAPTM5 LAYN LCP2 LEPR LGALS3 LHX9 LITAF LONRF3 LPAR1 LRRC1 LRRN2 LRRN3 LRRN4 LY6H MAB21L2 MACROD2 MAF MAFF MAML2 MAN2B2 MAP3K6 MAP3K8 MAPK11 MAPKBP1 MAPRE2 MARCHF1 MBNL2 MBP MEF2A MET MEX3B MFNG MGAM2 MGAT4A MGAT4B MGST3 MICAL2 MMP19 MMRN2 MOB3C MTMR11 MTSS1 MYO1C MYRF NCCRP1 NDRG1 NDRG4 NEK6 NELL1 NFIX NHERF1 NHERF2 NHSL2 NIPAL3 NLRP1 NOL4L NOTCH1 NOVA2 NPNT NPR1 NPTX1 NR2F2 NSG1 NTRK3 OLFML3 OR10G4 OTUD7A PAG1 PAK6 PAPPA PARD6B PCSK2 PCSK5 PCSK6 PDCD4 PDE10A PDE4B PDE8A PDGFA PDGFB PEAR1 PF4V1 PHF24 PHLDB1 PIK3R1 PITX2 PITX3 PKD2L1 PLAC1 PLAC9 PLAGL1 PLAT PLLP PLPP3 PLVAP PLXNA4 PLXNB2 PLXND1 PODXL POLD4 POMGNT2 POU3F1 PPARG PPM1L PRKCB PRR5 PRRG1 PSD PTK2B PTPRB PTPRE PTPRJ PXDC1 PXK RAB11FIP1 RAB11FIP4 RAB11FIP5 RAB33A RAB6B RAB7B RAMP2 RAPGEF3 RAPH1 RASAL1 RASGRP3 RASSF2 RBM47 RERG RGS16 RGS3 RHOC RHOU RIMS1 RSPO1 S100A10 S100A16 SAMSN1 SCN3A SEC16B SEMA3B SERPINE1 SERPINE3 SGCD SGK1 SH2D3C SH2D4A SH3PXD2B SH3TC1 SHANK1 SHANK3 SIL1 SLC12A7 SLC16A3 SLC24A3 SLC2A1 SLC34A2 SLC35G2 SLC43A2 SLC48A1 SLC4A8 SLC4A9 SLC6A12 SLC7A7 SLC8B1 SLIT2 SLIT3 SMIM1 SMOC2 SMTNL2 SNAI3 SNCAIP SORBS3 SORCS1 SOST SOX18 SOX5 SOX6 SOX8 SP9 SPARC SPATS2L SPRED3 SQSTM1 SSC4D SSH2 ST3GAL1 STAB1 STARD8 STAT3 STAT5A STK10 STK26 STOX2 SYNJ2 SYT17 TAMALIN TBC1D30 TBX18 TBX19 TBXA2R TCEAL3 TESC TGFBR3 THY1 TIAM1 TIE1 TIMP1 TIMP2 TINAGL1 TLN1 TMBIM1 TMCC3 TMEM200A TMEM204 TMEM255B TMEM263 TMEM37 TMEM87B TMEM91 TNFAIP3 TNFRSF1A TNS3 TOR4A TRADD TRAPPC2L TRIM47 TSPAN4 TSPAN5 TUFT1 UBXN10 VASH1 VASN VAV3 VGLL3 VWF WIPF3 WNT5B WSCD1 WT1 WWC3 ZBTB47 ZFP36 ZNF185 ZNF467 ZNF469 ZNF641

Column: 44318_2025_409_MOESM3_ESM.xlsx-regulonTargets-ELK3
Genes (688): A2M ABCA9 ABI3 ABL2 ACKR5 ACP5 ACVRL1 ADAM15 ADAMTSL2 ADARB2 ADCY4 ADCYAP1 ADGRE5 ADGRF5 ADGRL4 ADORA2A ADPRH AFAP1L1 AGFG2 AIF1 AIM2 AKAP19 AKNA AKR1E2 ALPK1 ALS2CL AMPD3 ANGPTL4 APBA1 APBB1IP APLN APOLD1 ARAP3 ARHGAP23 ARHGAP25 ARHGAP27 ARHGAP29 ARHGAP31 ARHGAP4 ARHGDIB ARHGEF1 ARHGEF12 ARHGEF15 ARHGEF3 ARHGEF6 ARHGEF7 ARL4A ARL6 ARRB1 ART3 ASB9 ASGR1 ATP2A3 ATP6V1C2 ATP8A1 ATP8B1 BATF BCHE BCL2 BCL6B BEND7 BGN BIK BLACAT1 BMP2K BRDT BTG2 BTN3A3 C11orf87 C14orf39 C1QTNF6 C2orf66 C8orf58 CALCRL CARD10 CARD6 CARTPT CASKIN2 CASP10 CAV1 CC2D2B CCDC159 CCDC178 CCDC182 CCDC85A CCDC85B CCL5 CCM2L CD109 CD34 CD40 CD58 CD69 CD79B CD9 CD93 CDH13 CDH19 CDH5 CDK17 CDKL1 CDKN2A CDKN2B CDKN2D CDYL2 CEP68 CFAP161 CFH CFLAR CFP CHRM3 CHST15 CHST7 CLDN5 CLEC10A CLEC11A CLEC14A CLEC1A CLEC3B CLIC2 CLIP2 CMTM3 CMTM8 CNRIP1 COL15A1 COL25A1 COL4A1 COL4A2 COLEC10 CORO2B CORO7 COTL1 CPB1 CPED1 CPNE2 CPNE8 CR1 CRACR2B CREB5 CREG2 CRHBP CRIM1 CROT CSF2RB CTF1 CTTNBP2NL CX3CR1 CXCL2 CXCL5 CYP1A1 CYRIA DCBLD1 DCHS1 DCLK2 DEF6 DGKH DISC1 DLL4 DNASE1L3 DOCK4 DOCK6 DORIP1 DPEP2 DRC3 DYNLT5 DYRK4 DYSF EBF1 ECM1 ECSCR EDIL3 EFCAB14 EFCC1 EFNA1 EFNB2 EGFL7 EHD3 ELF4 ELK3 EMCN EMP1 EMX1 ENDOD1 ENG ENTPD1 ENTREP2 EPHB4 ERG ESAM ESM1 ETS1 ETS2 EVA1A EVA1B EXOC3L1 EXOC3L2 F2R F2RL2 F2RL3 FAM107B FAM110D FAM124B FAM171B FAM178B FAM78A FAR2 FAT4 FCER1G FCN3 FECH FERMT3 FGD5 FGF23 FHL3 FHOD1 FLI1 FLT1 FLT4 FLVCR2 FMNL1 FMNL3 FNBP1 FUT1 FUT4 FXYD5 GAB3 GABRR2 GAD1 GALC GALNT15 GALNT18 GARRE1 GDPD5 GFI1B GFOD1 GIMAP1 GIMAP2 GIMAP4 GIMAP5 GIMAP6 GIMAP7 GIMAP8 GIPC3 GJA4 GJA5 GJB3 GLRB GMFG GNA14 GNG11 GNG7 GPR35 GPR39 GPR4 GPRC5B GPSM3 GRB10 GRIN2D GSN HAPLN1 HAPLN3 HCLS1 HDAC7 HECW2 HEG1 HERC1 HES4 HHEX HID1 HLX HOPX HOXA13 HOXA7 HOXB7 HPGD HSPA12B HSPA2 HSPG2 HYAL2 ICA1 ICAM1 ICAM2 IER2 IFFO2 IFI16 IGF1 IGFBP2 IGFBP4 IL11 IL16 IL2RB IL33R INPP1 INPP5D INPP5K IPCEF1 ISM1 ITGA10 ITGA5 ITGA9 ITM2B ITPKB ITPR3 ITPRIPL2 ITSN2 JAG2 JAK1 JAK3 JAM2 JAM3 KALRN KANK3 KBTBD11 KCNC4 KCNK6 KCNQ1 KDR KL KLF10 KLF11 KLF2 KLF3 KLF7 KLHDC8A KLHL3 KLHL4 KLHL6 KRT20 LAPTM5 LDB2 LENG9 LGALS8 LHX6 LIMCH1 LIMK2 LMO2 LONRF3 LOXL2 LPAR6 LPL LRP11 LRRC36 LRRC8C LST1 LTB LTBR LUZP1 LVRN LXN LYL1 LYSMD2 LYST MADCAM1 MAP1S MAP3K11 MAP3K12 MAP3K5 MAP3K6 MAP4K2 MAPK11 MARCHF4 MARCKS MAST4 MBNL2 MCAM MDFIC MECOM MEF2B MEX3B MFNG MGAT4A MGAT5B MICALL1 MINK1 MLKL MMP24 MMRN1 MMRN2 MPL MRC1 MS4A15 MSN MTM1 MTSS1 MTUS1 MYCT1 MYLK MYO15B MYO1E MYOG MYZAP N4BP3 NAB1 NAGLU NAV3 NBEAL2 NCKAP5 NCOA3 NEDD4 NEK3 NFIB NFKBIE NHERF2 NHSL2 NID1 NINJ2 NKAIN2 NKD2 NLRC3 NLRP1 NOL4L NOS3 NOSTRIN NOTCH1 NOVA2 NPDC1 NPR1 NR3C2 NRARP NRG3 NRP2 NRROS NT5E NTNG1 NTRK1 NUDT14 NXF3 NXPH3 OAS2 OAS3 OIT3 OR52N1 OR52N5 P2RX7 PALD1 PAPSS2 PARVB PARVG PCDH1 PCDH12 PCDH17 PDE2A PDE4B PDE8A PDGFB PEA15 PEAK1 PEAR1 PECAM1 PI16 PIEZO2 PIK3C2B PIP4K2A PITPNM2 PKN1 PLAGL1 PLCB2 PLCD4 PLCL1 PLEKHG1 PLEKHO2 PLVAP PLXND1 PPM1F PPP1R16B PPP1R18 PRB3 PRCP PRDM16 PRKCB PRKCH PRKD2 PROCR PRR5L PRR9 PRRT2 PRX PTCHD4 PTGS2 PTP4A3 PTPRB PTPRE PTPRM RAB32 RAB33A RAB9B RAD9A RALA RALB RALGDS RAMP2 RAPGEF3 RAPGEF5 RASAL2 RASGEF1B RASGRP2 RASGRP3 RASGRP4 RASIP1 RASL10A RASSF2 RCBTB2 RDX RECK RELB RENBP RFTN2 RGS10 RGS20 RGS3 RGS7 RHOJ RICTOR RIN2 RIN3 RNASE1 RNASEL ROBO4 S100A16 S100A2 S100A3 S100A4 S1PR1 SACK1G SAMD10 SAMD12 SAMSN1 SASH1 SASH3 SCARF1 SCGN SCN9A SDCBP2 SEC14L1 SEC16B SEL1L3 SELE SELL SEMA3G SEMA4C SEMA6C SGK1 SGSM1 SH2B3 SH2D3C SH2D4B SH3BP2 SH3RF3 SH3TC1 SHANK3 SHC1 SHE SHROOM4 SIGIRR SIPA1 SLC18A1 SLC22A15 SLC25A45 SLC27A3 SLC32A1 SLC35G2 SLC48A1 SLC4A11 SLC5A4 SLC8B1 SLC9A9 SLCO3A1 SLPI SMAD6 SMTN SMTNL1 SNCAIP SNCG SNRK SORBS1 SOST SOX18 SOX7 SPACDR SPATA6L SPNS2 SPTAN1 SPTBN1 SRGAP1 SRGN SSH2 ST8SIA4 STAB1 STAB2 STARD8 STAT3 STAT5A STING1 STK10 STXBP1 SULT1C4 SUSD6 SYTL4 TACC1 TAMALIN TAOK2 TAPBPL TBC1D8 TBXA2R TCEAL1 TCF15 TCIRG1 TDRKH TECPR1 TEK TEP1 TFPI TFPI2 TGFB1 TGFB1I1 TGFBR2 TGM2 THEM6 THEMIS2 THSD1 THY1 TIAM1 TIE1 TIMP3 TIPE1 TLR4 TLX2 TM4SF1 TM4SF18 TM6SF1 TMBIM1 TMC3 TMC7 TMC8 TMCC3 TMEM17 TMEM204 TMEM255B TMEM65 TMOD2 TNFAIP1 TNFRSF11A TNFRSF14 TNFRSF1B TNK2 TNN TNP1 TNR TNS2 TNXB TOR2A TRIM62 TRIM8 TSC22D3 TSLP TSPAN11 TSPAN18 TSPAN7 TUT1 UBASH3B UBE2J1 UCP3 USHBP1 VAMP4 VAMP5 VASH1 VASP VAV3 VPS37B VSIG2 VWF WASF2 WIPI1 WSCD1 WSCD2 WWTR1 XKR4 XPNPEP1 YJU2B ZBTB46 ZEB1 ZNF285 ZNF366 ZNF467 ZNF521 ZNF524 ZSWIM6 ZYX

Column: 44318_2025_409_MOESM3_ESM.xlsx-regulonTargets-ELK4
Genes (21): ALK BAALC BEND4 C6orf132 DHRS2 ELK4 FAM120AOS FHIT GPD1L MDGA2 METAP1D MYL12B NTN4 PDGFC PLPP1 POU6F2 RAMP2 RPRD2 SOX5 TMEM51 ZSCAN23

Column: 44318_2025_409_MOESM3_ESM.xlsx-regulonTargets-EN1
Genes (6): ADCYAP1R1 EN1 GATA2 NR1D1 NTRK1 VPS37D

Column: 44318_2025_409_MOESM3_ESM.xlsx-regulonTargets-EP300
Genes (534): ABCC3 ABHD13 ABHD5 ACHE ACSL6 ACTR6 ACVR1 ADAM17 ADGRL2 ADNP AFTPH AGPAT3 AKAP8L AKIRIN1 AKIRIN2 AMBRA1 AMMECR1L ANKIB1 ANKRD10 ANKRD12 ANKS1A AP1G1 AP2A1 APBB1 APBB3 APEH APPL2 ARFGEF1 ARFIP2 ARHGEF11 ARIH1 ARMC8 ARNT ASB6 ASH1L ATE1 ATF2 ATG14 ATG2A ATG2B ATP8B2 ATXN1L ATXN2 BACH1 BBX BIRC6 BLOC1S6 BMPR1A BORCS7 BPTF BRF2 BRPF1 BTBD9 BTRC C1orf159 CAMLG CAPN1 CAPN7 CAPZA2 CCDC102A CCDC126 CCDC174 CCDC186 CCDC60 CCNDBP1 CCNYL1 CDC42BPA CDK13 CEP350 CEP95 CERS5 CFAP418 CGRRF1 CHD2 CHD4 CHM CHMP1B CIPC CLCN7 CLIP1 CLK4 CLN3 CMTR1 CNOT12 CNOT4 CNOT8 CNST COG3 COG8 COMMD1 CREB1 CREBBP CRIPT CSGALNACT2 CSNK1D CSRNP2 CTNNA1 CTPS2 CUX1 CYB561A3 DALRD3 DCP1A DCTD DCTN4 DDX59 DENND6A DGCR2 DGKA DHX34 DHX8 DIP2C DLG2 DMXL1 DNAJB9 DNAJC24 DOCK1 DPP3 DRD3 EBAG9 EBF1 EDC4 EFCAB14 EID3 EIF1B EIF2AK2 EIF4ENIF1 ELF2 ENDOV ENOX1 EP300 EPC2 EPO ERN1 ESRP2 ETAA1 ETV3 EVA1B EVX1 EXOC2 FAM120B FAM219B FAM222B FAN1 FBXL3 FBXO11 FBXO28 FBXO33 FBXO42 FBXW11 FEM1A FEM1C FGD1 FGFR1OP2 FHIP2B FNIP1 FOSL1 FOXN3 FOXO3 FOXP4 FRA10AC1 FRS2 FSD1L GAB1 GALK2 GALT GARRE1 GDAP2 GLI4 GNPTAB GNPTG GOLIM4 GOPC GPBP1 GPR107 GPR137 GPR162 GPX7 GSKIP GTF2A1 GTF2I GTF2IRD1 H1-0 HAPSTR1 HDAC7 HEATR5A HELB HERC4 HEXIM1 HIF1AN HIRIP3 HMCN2 HMG20B HOXA6 HUWE1 HYAL1 IFT70A IGBP1 IGF2R IKZF4 ING2 ING4 INIP INO80C INTS6 IPO4 IRF2 IRF2BP1 ITSN1 JAK1 JPH4 KANSL1 KAT5 KCNJ15 KCTD15 KDM5A KDM5C KIAA0232 KIAA0753 KIAA0825 KIDINS220 KIF24 KIF5A KLHL12 KLHL15 KLHL28 KMT2A KMT2E KMT5B KRCC1 KRIT1 LAMTOR3 LAT LATS1 LCOR LGR6 LIPH LMAN2 LMF1 LMX1A LPAR2 LRIF1 LRIG2 LRRC8A LSM14B LST1 LUC7L3 LUZP1 LYRM2 LYRM7 LYSMD3 LZIC LZTS2 MAFK MAGEB2 MAML1 MAP7D1 MAPK1 MARK3 MAU2 MBTPS1 MBTPS2 MDM4 MECP2 MED12 MED13 MED6 METTL4 MID2 MKLN1 MSI2 MTA3 MTERF1 MTF1 MYO9B NAA30 NCKAP5L NCOA6 NDFIP1 NDUFA13 NDUFAF1 NDUFS4 NEK7 NEK8 NFAT5 NFKBID NFKBIL1 NFYC NIPBL NKIRAS2 NLK NME5 NSF NSUN6 NUBPL NUP214 NYAP1 ORMDL3 OSBPL11 OTUD5 PAIP1 PARP8 PCF11 PCIF1 PCNX4 PDE4C PEX2 PHACTR2 PHF13 PHF3 PHF8 PIAS3 PICALM PIGO PIK3CA PLAC8L1 PLEKHG2 PLGRKT PMEPA1 PNPLA8 POLR3D PPIL2 PPM1E PPP1R10 PPP1R12A PPP1R15A PPP1R21 PPP1R26 PPP1R3B PRDM10 PRKAB1 PRKD2 PRPF39 PRRC1 PTPN21 PUM1 PWWP2A PYROXD1 QNG1 RAB28 RAB5A RAB5B RAB8B RAD54L2 RALGAPA1 RANBP9 RAPGEF2 RARA RASA1 RBAK RBFOX2 RBM25 RBM5 RBM6 RC3H2 RCOR3 REST RHOV RIN2 RING1 RIT1 RNF19A RNF214 RNPEPL1 ROCK1 RPRML RRAGA RRAGB RREB1 RTF1 RTN2 RUFY1 S100A2 S100PBP SACK1G SCAF11 SCAF8 SCYL2 SEC31A SEC62 SECISBP2 SECISBP2L SEL1L SENP6 SENP7 SETD1B SETD5 SH2B1 SHOC2 SIAH1 SIX3 SLC30A5 SLC35E4 SLC38A2 SMAD2 SMAD3 SMCR8 SMURF1 SMURF2 SNX13 SOCS5 SOCS6 SP3 SPIN1 SPOP SPTY2D1 SS18L1 STAM2 STAMBP STK38 STON1 STRN3 STX1A SUPT4H1 SUPT6H SWT1 SYNRG SYT8 SYVN1 TAF2 TAF7 TAOK1 TBC1D20 TBC1D24 TBCEL TBPL1 TCEAL3 TENM1 TET3 TEX2 TFAP2A TFE3 TGFBR1 TGOLN2 THADA THAP2 TICAM2 TIGD2 TJAP1 TMED1 TMEM128 TMEM132E TMEM14A TMEM185B TMEM234 TMEM41B TNFSF14 TNIP1 TNKS2 TNRC18 TOB2 TOP2B TPBG TPRG1L TRAF6 TRAPPC12 TRAPPC8 TRIM13 TRIP12 TRMT2B TSC1 TSC22D4 UBAP1 UBE2E1 UBE2H UBE2Q2 UBE3B UBN2 UBOX5 UBXN4 USP19 USP21 USP33 USP47 USP5 USP6NL USP9X UVRAG VCPIP1 VPS11 VPS33B VPS36 VPS4B VPS52 WAC WASL WDR24 WDR45 WIPF2 WNK3 XIAP XRN1 YIPF3 YWHAE ZBTB1 ZBTB14 ZBTB25 ZBTB34 ZBTB37 ZDHHC7 ZFC3H1 ZFR ZFYVE1 ZFYVE26 ZFYVE9 ZMAT2 ZMIZ1 ZMYM5 ZNF155 ZNF235 ZNF280C ZNF281 ZNF284 ZNF300 ZNF304 ZNF319 ZNF408 ZNF497 ZNF543 ZNF568 ZNF579 ZNF580 ZNF585A ZNF606 ZNF623 ZNF629 ZNF638 ZNF652 ZNF713 ZNF75A ZNF766 ZNF777 ZSCAN25 ZSCAN9 ZSWIM6

Column: 44318_2025_409_MOESM3_ESM.xlsx-regulonTargets-ERG
Genes (852): A2M ABCA3 ABCC4 ABI3 ABLIM3 ACE ACKR5 ACOT11 ACP5 ACVRL1 ADAM15 ADAMTS4 ADAMTSL2 ADCY4 ADGRA2 ADGRF5 ADGRG6 ADGRL4 ADORA2A ADRA2A ADRB3 AFAP1L1 AGFG2 AHR AIF1 AIM2 AKAP13 AKAP19 AKNA AKR1E2 AKT3 AMPD3 ANGPTL4 ANKRD37 ANTXR2 AP1B1 APOLD1 ARAP3 ARHGAP18 ARHGAP23 ARHGAP27 ARHGAP29 ARHGAP31 ARHGAP4 ARHGDIB ARHGEF1 ARHGEF12 ARHGEF15 ARHGEF2 ARHGEF3 ARHGEF6 ARHGEF7 ARL4A ARL6 ARPC1B ARRB1 ART4 ASAP2 ASB9 ASGR1 ATP2A3 ATP7A ATP8A1 ATP8B1 B4GALNT1 BATF BCHE BCL6B BGN BIK BMP2K BMP3 BTG2 BTK C1QTNF6 C1orf115 C1orf54 C2orf66 CACNG3 CALCRL CALM1 CAMK1D CARD10 CARD6 CASP10 CAV1 CAV2 CCDC178 CCDC85A CCDC85B CCDC88C CCL21 CCL5 CCM2L CCND1 CCNY CCRL2 CCSER1 CD109 CD226 CD34 CD40 CD47 CD58 CD6 CD69 CD79B CD81 CD9 CD93 CDC42BPB CDC42EP1 CDH13 CDH5 CDK17 CDKN2C CDKN2D CEP68 CFAP161 CFAP92 CFLAR CHRM3 CHST1 CHST15 CHST3 CHST7 CIMAP1D CLDN5 CLEC10A CLEC11A CLEC14A CLEC1A CLEC1B CLIC1 CLIP2 CLSTN3 CMTM3 CMTM5 CMTM8 CNR1 CNRIP1 CNTNAP5 COL15A1 COL25A1 COL4A1 COL4A2 COLEC11 CORO2B CORO6 CORO7 COTL1 CPB1 CPED1 CPNE2 CPNE8 CPXM1 CR1 CRACR2A CRACR2B CREB5 CREG2 CRHBP CRIM1 CSF2RB CTTNBP2NL CYP1A1 CYP2S1 CYRIA CYSLTR1 CYYR1 DAB2 DAPK2 DCBLD1 DCHS1 DCLK2 DEF6 DEF8 DENND4A DGKH DISC1 DLL4 DNAJA4 DNAJC1 DNASE1L3 DOCK11 DOCK4 DOCK6 DOCK9 DOK1 DRP2 DSCAM DSG1 DUSP1 DUSP7 DYNLT5 DYRK4 DYSF EBF1 ECE1 ECSCR EDIL3 EFCAB14 EFCC1 EFNA1 EFNB2 EGFL7 EGFLAM EHBP1L1 EHD2 EHD3 ELF1 ELF4 ELK3 EMCN EMILIN1 ENG ENTPD1 ENTREP2 EOGT EPHB4 EPHX4 EPS15 ERG ERVV-2 ESAM ESYT1 ETS1 ETS2 EVA1A EVA1B EXOC3L1 EXOC3L2 EXOC6 F2R F2RL2 F2RL3 FAM107B FAM124B FAM171B FAM178B FAM43A FAM78A FAR2 FAT4 FBLIM1 FCER1G FCGR2B FCGRT FCHO2 FCN3 FERMT3 FES FGD5 FHIP2A FHOD1 FLI1 FLT1 FLT4 FMNL3 FNBP1 FOXO1 FRMD5 FUT1 FUT4 FXYD5 FYN FZD10 GAB1 GAB3 GABPB1 GAD1 GALC GALNT18 GARRE1 GDPD5 GIMAP4 GIMAP5 GIMAP6 GIMAP7 GIMAP8 GIPC3 GIT1 GIT2 GJA4 GJA5 GMFG GMPR GNA14 GNAI1 GNAI2 GNAT2 GNG11 GNG7 GPR4 GPR65 GPR68 GPRC5B GPSM3 GRAMD1C GRAP2 GRB10 GRIN2D GRK5 GSDMA GSDMD GSN HAPLN1 HAPLN3 HCLS1 HDAC7 HECA HERC1 HEY2 HHEX HIBCH HID1 HIPK2 HLX HMBOX1 HMCN2 HOMER3 HOPX HPCAL1 HPGD HSD17B14 HSPA12B HSPG2 HTR1D HYAL2 HYKK ICA1 ICAM1 ICAM2 ID1 IER2 IFFO2 IFI16 IFNAR2 IGFBP2 IGFBP4 IGFL3 IL16 IL1R1 IL2RB IL32 IL33 IL4R ING4 INPP1 INPP5D IRAK4 IRF2 ISM1 ITGA5 ITGA9 ITM2B ITPKB ITPR3 ITPRIPL2 ITSN2 JAG2 JAK1 JAM3 JPH1 JPH4 JUNB KALRN KANK3 KCNC4 KCNK6 KCNQ1 KDR KIF9 KIT KITLG KL KLF10 KLF11 KLF13 KLF2 KLF3 KLF4 KLF7 KLHL3 KLHL4 KLHL6 LAMC3 LAPTM5 LCP2 LDB2 LENG9 LFNG LGALS8 LIMCH1 LIMK2 LIMS2 LMO2 LONRF3 LOXL2 LPAR5 LPAR6 LRG1 LRIG3 LRP11 LRRC4 LRRC8C LTB LTBP4 LTBR LUZP1 LXN LYL1 LYPD2 LYSMD2 LYST MAF MAML3 MANSC1 MAP1S MAP3K11 MAP3K14 MAP3K3 MAP3K5 MAP3K6 MAP4K2 MAPK11 MARCHF4 MARCKS MARK4 MAST4 MBNL1 MBNL2 MCAM MDFI MDFIC MECOM MEF2C MEF2D MEGF6 MEOX2 MEX3B MFNG MGAT4A MICALL1 MIDEAS MINK1 MLKL MMRN2 MOB3C MPL MRC1 MROH7 MSN MTM1 MTSS1 MTUS1 MYCT1 MYH9 MYO15B MYO1C MYO6 MYZAP N4BP3 NAB1 NAV1 NAV3 NBEAL2 NCKAP1L NCKAP5 NCOA3 NEDD4 NEDD9 NEFH NEK11 NEK3 NEK6 NFATC1 NFIB NFKB1 NFKBIE NHERF2 NHSL2 NID1 NIPAL2 NKD2 NLK NLRC3 NLRP1 NMI NMRK1 NMUR1 NOL4L NOS3 NOSTRIN NOTCH1 NOVA2 NPDC1 NPR1 NPR3 NRARP NRCAM NRG3 NRGN NRP1 NRP2 NRROS NT5C3A NT5E NUDT14 OIT3 OLFM3 OPN5 OR8J1 OSTF1 OXR1 P2RX7 P2RY1 PALD1 PALM2AKAP2 PAPSS2 PARD3B PARVB PCDH1 PCDH12 PCDH17 PDE2A PDE4B PDE8A PDGFA PDGFB PDK4 PDLIM1 PDP1 PEA15 PEAK1 PEAR1 PECAM1 PHF19 PHLDB1 PI16 PIEZO2 PIK3C2B PIK3IP1 PIP4K2A PITPNM2 PKN1 PLAGL1 PLCB2 PLCB4 PLCL1 PLEK2 PLEKHG1 PLEKHO2 PLK2 PLPP3 PLPPR2 PLSCR3 PLVAP PLXND1 PMEPA1 PMP22 PNP PPM1F PPP1R13B PPP1R16B PPP1R18 PPP1R9B PRCP PRDM16 PREX1 PRKCH PRKD2 PRND PROCR PRR5L PRRT2 PRUNE2 PTCHD4 PTGIR PTP4A3 PTPRB PTPRE PTPRM QPCT RAB11A RAB27B RAB32 RAB33A RAB3D RAB8B RAB9B RABEP2 RALA RALB RAMP2 RANBP3L RAPGEF3 RAPGEF5 RARA RARG RASAL2 RASD1 RASGRP2 RASGRP3 RASIP1 RASSF2 RBP5 RCBTB2 RCSD1 RDX RECK RENBP RFTN2 RFX8 RGL1 RGL2 RGS10 RGS3 RGS5 RGS6 RHOC RHOJ RIN2 RIN3 RNASE1 RNF144A ROBO3 ROBO4 RPGR RRAS RYR3 S100A13 S100A16 S100A3 S100A4 S100A6 S1PR1 SAMD10 SAMSN1 SASH1 SBF2 SCARB2 SCARF1 SCML1 SCN3B SCN9A SDCBP2 SEC14L1 SEC16B SEL1L3 SELE SELL SELP SEMA3G SEMA4C SEMA5B SEMA6C SERPINB1 SERPINB8 SERTAD1 SFMBT2 SGIP1 SGK1 SGSM1 SH2B3 SH2D3C SH2D4B SH3BP2 SH3RF3 SH3TC1 SHANK3 SHC1 SHE SHROOM2 SHROOM4 SIGIRR SIGLEC5 SIPA1 SLC16A13 SLC18A1 SLC20A1 SLC22A15 SLC25A45 SLC27A3 SLC29A1 SLC32A1 SLC35A1 SLC35D3 SLC35G2 SLC43A3 SLC45A1 SLC48A1 SLC8B1 SLC9A9 SLCO3A1 SLFN14 SLITRK6 SMAD6 SMAGP SMPDL3B SMTN SMTNL1 SMURF2 SNCAIP SNCG SNRK SNX3 SORBS1 SOST SOX18 SOX7 SP110 SP6 SPACDR SPNS2 SPTAN1 SPTBN1 SRGAP1 SRSF8 SSBP4 SSH2 ST6GAL1 ST8SIA4 STAB1 STAB2 STARD13 STARD8 STAT3 STAT5A STEAP2 STING1 STK10 STK33 STXBP1 SUCNR1 SYNE1 SYT3 TACC1 TACR1 TAL1 TAMALIN TANC2 TAOK2 TBC1D4 TBC1D8 TBXA2R TCEAL1 TCIRG1 TDRKH TEAD4 TECPR1 TEK TEP1 TFPI TFPI2 TGFB1 TGFB1I1 TGFBI TGFBR2 TGFBR3 TGM2 THBD THEM6 THSD1 THY1 TIAM1 TICAM1 TIE1 TIMP1 TIMP3 TIPE1 TJP1 TLCD2 TLN1 TLR4 TM4SF1 TM4SF18 TM6SF1 TMBIM1 TMC6 TMC7 TMC8 TMCC3 TMEM108 TMEM117 TMEM121 TMEM187 TMEM204 TMEM255B TMEM44 TMEM65 TMEM87B TMEM91 TMOD2 TNFAIP1 TNFAIP2 TNFRSF10B TNFRSF1B TNFRSF25 TNFRSF4 TNFSF13 TNIK TNK2 TNR TNS2 TNS3 TNXB TOR2A TOR4A TRIM38 TRIM8 TSC22D3 TSPAN11 TSPAN14 TSPAN18 TSPAN7 TSPO TYK2 UBASH3B UBE2J1 UNC5B USHBP1 USP31 VAMP5 VASH1 VASP VAV3 VWF WASF2 WIPI1 WSCD1 WWTR1 XKR4 XPNPEP1 YES1 YJU2B ZBTB39 ZBTB46 ZC3H12C ZDHHC14 ZEB1 ZEB2 ZNF34 ZNF366 ZNF467 ZNF521 ZNF524 ZNF77 ZNF792 ZNF862 ZNFX1 ZSWIM6

Column: 44318_2025_409_MOESM3_ESM.xlsx-regulonTargets-ESRRA
Genes (96): A4GNT ADCY9 ALDH1L2 ARHGAP36 ARK2N ASCL2 ATP2B2 C8orf76 CAMK1G CAPN12 CCR7 CD37 CHCHD10 CHST13 CLEC7A CREB3L3 CRYBB1 CYTL1 DDC DRC7 EPHB1 ESRRA FAM167A FOXN4 GBA2 GOT1 GPI GPR101 GPR158 HK1 HRH2 HS3ST5 IDH3A KCNG3 KCNJ11 KCNN3 KLHL30 LIPC MAOB MEF2D MESP2 MON1A MTCL1 MTFMT NAA40 NES NPFFR1 OGDHL OOSP2 OPA3 OR6Q1 PAH PCDHA3 PCP4 PCSK4 PITPNM3 PLAC8L1 PLEKHA7 PPP2R5B PPTC7 PXT1 RAB12 RAB3A RASAL3 RHOQ RILP RNF14 SLC2A12 SLC5A9 SPMIP8 ST6GALNAC4 STX1A SYNE1 SYT12 TANGO2 TCEANC TDRD1 TFAP4 TFEB TKTL1 TLX2 TMEM125 TMEM190 TMEM200C TMEM204 TMOD1 TP53INP2 TRPV6 UGT1A1 USP18 VWA8 WIPI1 WNT4 ZHX2 ZNF566 ZNF584

Column: 44318_2025_409_MOESM3_ESM.xlsx-regulonTargets-ESRRG
Genes (650): AAK1 AASS ABCB11 ABCC5 ABLIM1 ACACB ACHE ACO2 ACOT11 ACSF2 ACSL1 ACTA1 ACTA2 ACTC1 ACTN2 ACTN3 ADAMTS6 ADAMTSL1 ADAMTSL4 ADARB2 ADCY1 ADCY6 ADD2 ADGRD1 ADPRH ADSS1 AFF2 AHCYL2 ANGPT1 ANK2 ANKRD33B ANO5 APOBEC2 ARHGAP26 ARHGAP42 ARHGEF9 ARMCX6 ART3 ASAH1 ASB12 ASB2 ASPH ASPRV1 ASTN1 ATAD1 ATP1B2 ATP2A2 ATP2B3 B3GALT2 BAIAP3 BAZ2B BCO2 BFSP1 BHLHE22 BMP5 BMP7 BTG1 BZW2 C11orf96 C14orf180 C1orf105 C3orf52 CA5B CACNA1C CACNA1D CACNA1G CACNB2 CADM4 CADPS CADPS2 CAMK1G CAMK2A CAMK2D CAMK2N1 CAND2 CAP2 CAPN3 CASKIN1 CASQ1 CASZ1 CAV2 CBFA2T2 CBX4 CBX7 CBX8 CCDC107 CCDC141 CCDC30 CCKBR CCR9 CD300LG CDH2 CDIN1 CDK5R2 CELF2 CFAP92 CHST11 CKB CKM CKMT2 CLDN18 CLIC5 CMYA5 CNN1 CNNM1 COL11A2 COL18A1 COL22A1 COL2A1 COL4A1 COL9A2 COLGALT2 COQ10A CORIN CORO6 COX7B COX7C CPEB2 CPEB3 CPEB4 CPNE4 CPNE5 CPT1B CRAT CREM CRIP1 CRIP2 CRYAB CSRNP3 CSRP3 CTNNA3 CXXC4 CYFIP2 CYP4X1 DACT3 DCDC1 DDIT4 DDIT4L DENND2C DENND5B DGKI DIXDC1 DMPK DNAJB2 DNAJC6 DNAL4 DOK6 DOK7 DPF3 DPYD DUSP26 DUSP6 DYNLT5 DYSF ECM2 EDNRA EEF1A2 EFCAB13 EFHC2 EGLN1 ELAPOR2 EMILIN2 ENGASE ENO3 ENPP4 ENTPD4 EPB41L1 EPB41L3 EPHA8 EPHB3 ERBB2 ERC2 ESRRG ETV1 ETV5 EXD2 EXPH5 EXTL3 FABP3 FADS3 FAM110D FAM178B FAM222A FAM78A FAM81A FBLN2 FBXO40 FCER1A FERMT1 FGF13 FGF18 FHL1 FHOD3 FIGN FILIP1 FITM1 FLRT3 FNDC1 FNIP2 FOXP1 FRMD3 FSD2 GABBR1 GABRA4 GABRD GABRG3 GALNT5 GAMT GATM GBE1 GDF11 GDF2 GFRA1 GFY GIPR GKAP1 GLRB GM2A GOT1 GPR157 GPR183 GPR19 GPR61 GPT GPX2 GPX5 H2AP HACD1 HAND2 HAPLN2 HCN1 HDAC9 HEMK2 HERC3 HHIP HIF3A HIPK3 HIVEP2 HMCN1 HNF1B HRC HRH2 HSPB1 HSPB2 HSPB7 HTR4 ID4 IDH2 IDH3A IFT81 IGF1 IGFBP6 IGFBP7 ILDR2 INAFM2 INHBA INPP4B INPP5A INPP5J INSIG2 INTS6L IQCH IRAG1 ITGA7 ITGB3 JPH2 KANK1 KAT6B KBTBD8 KCNA5 KCNA7 KCNH2 KCNH7 KCNIP2 KCNJ16 KCNN1 KDM3A KDM6A KHDRBS2 KIAA0232 KIF13A KIF1B KIF26B KLF12 KLHL13 KLHL14 KLHL2 KLHL21 KLHL24 KLHL31 KLHL40 KY L3MBTL4 LBH LDB3 LHFPL1 LIF LIPH LMBRD2 LMNTD1 LMO7 LMOD1 LMOD2 LMX1A LNX1 LPCAT4 LRAT LRCH1 LRRC20 LRRC4 LRRC4C LRRC66 LTBP1 LYRM9 MACF1 MACROD1 MADD MAP1A MAPKAPK2 MAPKBP1 MARCHF10 MBNL1 MCRIP2 MDH1 ME3 MEF2A MEF2C MEI4 MGARP MGAT5 MITF MLF1 MLIP MLLT3 MMD MMP15 MOB1B MORN4 MOXD1 MPC2 MPP7 MPPED1 MPPED2 MSRB3 MTUS2 MXRA7 MYBPC3 MYBPHL MYEF2 MYH7 MYL11 MYL3 MYL4 MYL6 MYL7 MYL9 MYO16 MYO18A MYO18B MYO9A MYOCD MYOM1 MYOM2 MYPN MYZAP NBEA NCALD NCR3LG1 NDRG2 NEBL NEURL1B NEXN NFIC NGLY1 NIPSNAP3B NKX2-5 NLGN1 NNT NOVA1 NPEPL1 NRCAM NREP NTF4 NXPH1 OBSCN OCLN OGDHL OR51B5 PACSIN1 PALLD PALM2AKAP2 PAM PBX1 PBXIP1 PCDH7 PCGF5 PCLO PCYT1A PDE1A PDE4C PDE4D PDK1 PDK3 PDLIM5 PEMT PFKM PGAM2 PGK1 PGM1 PGM5 PHACTR3 PHKB PKD1L1 PKIA PLAGL2 PLCB4 PLCL2 PLD1 PLEKHA2 PLEKHA5 PLN PLOD2 PNISR PNMT PODN POMC POPDC1 POPDC3 PPARA PPARGC1A PPFIA4 PPFIBP2 PPIL6 PPIP5K1 PPP1R12A PPP1R12B PPP1R13B PPP1R13L PPP1R14C PPP1R1A PPP1R3C PPP1R3F PPP1R3G PPP1R9A PRDM8 PRDX1 PRDX2 PRICKLE1 PRKAG2 PRKAR2B PRKCE PRKCH PROX1 PRPH2 PRSS23 PSD3 PTBP2 PTGER2 PTH2 PTP4A3 PTPRD PTPRJ PTPRK PVALB PYGB PYGM QKI RAB12 RAB3A RAB3C RAB3IP RABGAP1L RASGRP2 RASL11B RASSF5 RASSF6 RBFOX2 RBM20 RBM24 RBMS3 RBPMS2 RCAN1 RCAN2 RCSD1 REPS2 RGS6 RHOBTB2 RHOQ RIC8B RILPL1 RIT1 RNASE7 RNF207 RRAD RRAGD RTN1 RTN4RL1 RYR2 S100Z SDC3 SDHA SEMA3A SERPINI1 SGCA SGPP2 SH2B1 SH3BGRL SH3KBP1 SIAE SIAH3 SIRAL2 SIRPA SKIDA1 SLC16A12 SLC16A3 SLC20A2 SLC22A17 SLC25A12 SLC25A4 SLC2A12 SLC30A3 SLC4A3 SLC8A1 SLCO3A1 SLCO5A1 SLITRK6 SMAD9 SMARCD3 SMPX SMYD1 SNAP25 SNCA SNTA1 SNX21 SOBP SORBS1 SORBS2 SORCS1 SORT1 SPAG4 SPATA24 SPEG SPINK5 SPTB SPTBN1 SRI SRL SRPK3 SSBP2 SSH2 ST6GALNAC4 ST7 STAMBPL1 STAT4 STAU2 STC2 STPG2 STRIP2 STRN STX16 SV2C SVIL SYCP2L SYNE2 SYNPO2L SYTL2 TACC2 TAGAP TBKBP1 TBX2 TBX5 TCAP TEC TESC TET2 TFEB TGFB2 THBS4 THRA TLE6 TMEM266 TMEM38A TMEM47 TMEM65 TMEM71 TMOD1 TNFRSF12A TNNC1 TNNI1 TNNI2 TNNI3K TNNT2 TOB1 TPH1 TPM1 TPM2 TRAPPC9 TRDN TRIB1 TRIM17 TRIM50 TRIM54 TRIM55 TRPC1 TRPC3 TRPC4 TRPM4 TSC22D3 TSPAN2 TSPOAP1 TTN TXLNB UBXN2B UCN UGP2 UNC45B UNCX USP2 USP28 USP4 VAMP2 VCAN VEGFA VEGFC VLDLR VPS13A VSTM2L VSTM4 WFDC1 WNK3 XIRP1 XK XPR1 YPEL2 ZBED3 ZBTB20 ZC2HC1A ZDHHC21 ZFHX3 ZKSCAN8 ZMAT4 ZMYM3 ZNF219 ZNF280D ZNF385B ZNF385D ZNF436 ZNF608 ZNF704 ZNF711
